Paper: PMC5630600
Gene lists read by software from the paper's tables and supplementary files (Rummagene). Names were converted to human gene symbols, whatever the organism studied; row order is not kept.

Column: 41467_2017_842_MOESM10_ESM.xlsx-sheet_A-Gene_Symbol
Caption: Supplementary Data 7
Genes (881): UROD, NT5C, ADAM10, SH3BP2, TLK2, MAPK7, TCP1, POLR2J2, MDM2, NAPRT, SLC35A3, PLXNB2, BBS1, BAZ1A, BUD23, LIG4, ZBTB44, CIAO3, MAP2K4, RPS18, MPV17, ZSCAN32, RPS20, POMT2, ACTR8, ZNF79, ENO3, POLI, KLHDC2, POLD1, TLN1, NAP1L4, DALRD3, MIIP, ZNF205, CLSTN3, RFC2, RPGR, NPIPB5, RAPGEF6, RIC8A, WWTR1, UBFD1, AP2A2, SAPCD1, HACL1, ZNHIT3, TBC1D25, LZTFL1, CEP162, CENPT, SMARCD3, POLB, HMGN1, MLST8, BRWD1, DYNC1I2, NFIC, URGCP, RUSC1, MEF2A, DCLK2, HDAC1, ABCC1, PABIR2, DNAH14, UACA, BRF1, CLTCL1, DCXR, METTL17, PFAS, MAPK3, ENY2, POLDIP3, GTF2E2, SCRN3, PIK3CB, RSRP1, CALM1, EIF4A2, SRSF9, WDR46, ADCY3, DTWD2, HK1, AASS, COPZ1, DOCK9, LINS1, PRRC2A, MDM4, NOP56, EIF5, OCEL1, PEX12, BTRC, PITPNM1, MAFF, EMD, GLB1L2, EIF3B, SLC25A19, ADGRB2, HEXA, MARK2, ATG9A, PISD, NAT1, CHCHD7, USP28, DNAJC10, REEP5, TUBGCP2, FIBCD1, YAP1, TEDC2, PTPDC1, TAF1A, ZCCHC10, BRD8, PHF1, SLC39A7, ARHGDIA, MPHOSPH9, SLC29A1, PHPT1, ARSG, FBH1, USP6, SLC9A1, TGM1, DHX16, PSMC4, SH3GLB2, SLC10A3, IARS1, IFT80, SLC2A4RG, TNFRSF10A, SLC4A7, HERC4, TEDC1, RIF1, CASKIN2, IPO4, C19orf53, AP1G2, LONRF3, BZW2, P2RY2, MYO6, TSEN34, CHD9, TES, CDIN1, ITPA, PRDM4, TM2D2, EIF2B5, ZMYND8, ACAP2, NDUFS1, SRRM1, C11orf24, CALM3, CERCAM, DENND10, SHKBP1, IFT74, ANAPC10, GP6, OSBP2, CASK, RARS1, RAB6B, USP19, ERGIC3, ERC1, ANKHD1, FLOT2, CLDND1, RPAIN, FAM193A, RBMS3, HAUS8, CLCN3, EPB41L5, DMBT1, MLX, ARMC5, PUS7, CNOT3, STMN3, DNMT1, MLF2, S100PBP, TAP2, NPRL2, KLC2, FOXJ3, UBE2D1, SLC35A2, ROCK2, DROSHA, FUZ, NUMB, ATP6V0A1, SPATA20, GSE1, FGFR1, PAPOLA, RASGRP1, SRSF5, CEP85L, TTC3, CNN2, ATP5F1A, PITX2, SNX14, TRMT44, DEK, ITGB4, EPB41L2, RSBN1, INO80, TRMT1, TTK, EIF4G1, PLEKHG4, CHFR, MIMS1, ANAPC5, SUPT4H1, ZNF506, LSM14A, TBCE, GNB2, CEP131, NOXA1, FOSB, ZBTB14, PLCB1, SEC14L2, LIN54, MICU1, TERT, ZKSCAN8, RHOC, CAPG, MED15, DAPK3, RPUSD1, DBNL, UBXN6, POMT1, COPS3, UNG, CDC37, MBOAT7, CLIP2, SENP7, SMUG1, INTS11, NEURL4, VAMP1, MXD3, ABHD14A-ACY1, ASAH1, TMEM161A, SSBP4, IQSEC2, NAP1L1, POLG, NUCB2, LTB4R, MAD1L1, VTI1A, ST3GAL1, DCTN1, PSRC1, SEC61A2, ARRB1, MVK, SLC35F2, PTPRU, MIEF1, YARS2, RFX5, WDR91, DHX29, ALG13, FKBP1A, MEN1, ATP2C1, ZNF281, SPAG9, EPG5, ZNG1E, PKP3, SERF1A, COQ7, ABCB9, TPT1, PAOX, NME4, BTBD10, NECTIN2, ERBB2, TUBD1, FILIP1L, SNF8, EXOSC9, NEDD4, RNF167, TCF3, CEP57L1, ATXN3, CPNE1, TARS2, UBE2D4, ACADVL, VARS2, H4C15, RAP1GAP, MAU2, MAP7D1, RPL7A, LRRC41, AHNAK, GOSR1, POLK, PARK7, PABPC1, PTOV1, MBD1, ZMYM1, POR, C8orf82, SEC31A, STX1A, LTAP1, STAT6, BCAR1, ST3GAL4, TRIM17, HOMER3, ENDOV, FLAD1, GTF2IRD2B, NTAQ1, CPNE8, CTDNEP1, MFSD11, ADAM8, CD44, KIAA1191, APAF1, DDX23, APP, FLII, PARP8, DNAJB6, ALDH16A1, TUT4, RAD23B, GAB1, NFE2L1, IFNAR2, UNC5C, MUTYH, TVP23A, QKI, HIVEP1, DHX36, OCIAD1, WDR1, MIF4GD, BMERB1, ZWINT, JTB, AURKA, ZSWIM8, CTDSP2, GIT1, ZNF573, LARP4, CRIPT, CDCA3, TSPAN4, CCSAP, PINX1, L3MBTL3, HDAC6, USE1, EPS15L1, SPTBN2, NKIRAS2, TP73, PRR5L, MAPRE2, DIP2B, UGP2, PLSCR1, STYXL1, GCFC2, FERMT2, DDX5, SPIDR, PRMT5, ZNF638, CDK11A, TBCEL, VAC14, ABCC10, DNM1L, PIH1D1, ECSIT, SREBF2, P3H4, NFATC3, KRT7, TEX264, DDX59, WWC1, CLEC16A, ACSF2, AMACR, SIKE1, ENKD1, YIF1A, ABLIM3, R3HCC1, ARHGEF1, AMOTL2, STUB1, TIAL1, SARS2, TARDBP, MGRN1, NPEPL1, MIB2, TSN, TDG, GORASP1, ZNF280C, CENPK, NF2, RIMKLB, VPS8, ST3GAL3, SLIT2, ABCB7, TSC2, NAA60, NECAB3, SLC4A2, PI4KB, PPFIA1, LARS1, FTSJ1, SORBS3, EMSY, BUD13, CHTF18, EXD2, ZNF189, TPM4, SPOCD1, JAM3, DDX3X, MYO9A, PLK1, FYTTD1, ZFAND2A, GREB1L, FZR1, PLEKHG5, INSYN2A, KIF13A, ZBTB48, NOL3, THOC3, LRRC37A3, ACTR1A, REST, KPNA1, TNFRSF12A, TIMM10, USF2, CYTH1, MAP7, PITPNB, NUBP2, OSBPL7, TMOD1, RIN2, VPS28, PAQR6, CENPA, GPRASP1, ELOVL1, CLPB, OSR2, ELMOD3, GABARAPL1, DAXX, C19orf25, TRIM6, PROM2, DUSP23, HBS1L, ORC3, MFSD1, SMN2, PEDS1-UBE2V1, PHLDA3, SUCO, RNF10, ARID4A, SLC41A2, SCARB2, MRPL42, CIZ1, NEIL1, NAPB, TRIM26, SUPT5H, WDR20, PDZK1, PLOD2, SEPTIN8, ZNF568, SMARCA4, MADD, CEP290, CDK2AP1, ARHGEF28, FASTKD4, SPRYD7, KREMEN2, MECOM, UBAC2, MSLN, ACTN1, MARK3, RNPS1, TMEM126B, ZGPAT, TBC1D10B, NME6, THOC2, CRBN, CEBPZ, ATP6AP2, ABR, GIGYF2, FLOT1, ZWILCH, TANGO2, MRPL4, THADA, MSL3, RTN2, ABTB1, KLHL2, FANCI, SSR2, NUDT12, BANF1, HDAC4, TBC1D17, TRAF4, DAB2, CSNK1G2, FLYWCH2, ACP7, IRF3, SMAD4, TMEM184A, MBIP, SCFD1, SDHC, CFL2, TRPS1, RBPMS, LTBP3, ASB1, FBXL6, LAMC3, MPPE1, EXOC7, AGL, ICMT, NUCB1, KIFC3, ICAM5, CAPNS1, SMAD9, YIPF1, TMCC1, TJAP1, KTN1, ARMC10, PPOX, APTX, GSDME, NSRP1, PCM1, ATG7, ZEB1, MAF1, HELLS, RAPH1, HSD17B4, SHARPIN, E2F7, RALGAPA1, HNRNPC, CSNK1D, IDH3G, FAM184A, RABGGTA, DDAH1, DPAGT1, GAPVD1, CCT7, VEGFA, ODF2L, ZSWIM7, ACSL1, PSMC5, INTS13, ILK, PML, EIF3K, ADAT1, CYTH3, ATP8B3, GPHRA, FBXO21, AGPAT1, SMARCAL1, ADAR, NUP85, NIF3L1, MRPS22, NUP62, DBF4B, RNPEP, KLC4, NIFK, RNF220, ATF2, ZNF841, ITSN1, WDR90, CHD4, ZFP30, BRD3, MSH5, MTERF4, MRTFA, EPS8L2, DKC1, EPHB4, DNASE2, RSF1, UVRAG, ZC3HAV1, IMP4, ATP13A1, IKZF2, SART3, JPT1, FCHO1, NEU1, THUMPD3, ISY1-RAB43, EWSR1, ARHGEF3, CIRBP, MANBA, SANBR, HNRNPA1, NARF, CCDC66, TRIM46, MEIS3, ZNF598, PAWR, FAM120AOS, DPP3, TPCN2, CTDP1, SMTN, CDCA7, SMPD1, TAS2R14, ZNF185, LMBR1, TPP1, CUL2, ARHGAP11A, TNFAIP3, MFAP4, DCTPP1, IQCN, UBA5, CNTROB, CBFA2T2, FAM3A, HNRNPLL, GP1BA, CC2D1A, RAD9B, APEH, MATR3, XBP1, VANGL1, EMC4, GATC, NBPF26, PRICKLE3, DUSP14, UHRF1, EGF, WDR45, TMEM9, PSME1, CPSF6, BMP2K, ARRDC1, CREBZF, ACTB, NKIRAS1, TRA2B, GTPBP3, SLC12A4, TAX1BP1, CTDSPL2, RILPL1, DNAJC4, MYB, PKD1, TUBA1B, SGMS1, DXO, TEX22, AP1B1, POLR1B, ZNF48, ANKRD46, DTX3, TRAPPC10, GAGE13, SNX22, FAAP24, SPDYE16, EIF4G3, CDK13, CTSD, NFATC4, PKP4, RPS6KB1, MALT1, LPCAT1, AP1M1, PPP4R3A, ATP13A2, DPH1, FAN1, WRAP53, PRKRA, PLAGL1, PGS1, TLE3, TSPAN9, DIDO1, C1orf198, CCDC28B, TSFM, SURF4, CPD, CAMK2G, GOLM2, HNRNPL, EIF2A, AHI1, CAP2, TAMM41, R3HDM4, LTBP4, NUDT1, KLC1, ZNF236, RHOT1, TDRD3, ADAM11, ADPGK, HSPA12A, SIVA1, PAFAH1B3, NUTM2D, BPHL, PICALM, REXO4, KANSL2, NBPF6, PPP1R12A, REEP4, MED26, ERG, TFDP2, EBAG9, SRGAP2B, PRKRIP1, GATD1, TMPRSS3, CYTH2, BAIAP3, ACTL6A, RAET1E, MLH1, COMTD1, SEZ6, CLK3, MAP2K3, PPP4R1, GOLGA7, ZC3H14, MVB12A, PHACTR2, TPM1, SLMAP, GPATCH4, SUMF2, SAFB, SSH3, SDR39U1, BCL6, BCAS3, LIMCH1, ARMCX6, TGFB1I1, KAT7, NOP2, LDLRAD4, MYO5A, RBM3, TRAP1, ALDOA, RAB43, MZF1, ADAMTS10, GCLC, DNMT3B, NUP50, P4HB, PIGB, RUBCN, ASL, PIGP, KHDC4, NR4A1, SLC25A5, HIC2, MCF2L, CTTN, AMY2B, ZNF12, PPM1M, NSD2, SLC38A9, MOSPD3, DIP2A, RHOT2, EEF1D, SEMA6D, CTSB, GNAI2

Column: 41467_2017_842_MOESM9_ESM.xlsx-sheet_A-Symbol
Caption: 5 antisense RNAs, 8 pseudogenes, 8 processed transcripts, and 1 miRNA (Supplementary Data File **7**)  Supplementary Data 6
Genes (99): RPS3, TXNRD1, HMGA1, POLR3D, SFPQ, XRCC6, TFAP4, PCNA, CCDC124, KRT8, PRPS1, HNRNPH1, STAT3, GZMK, MSN, UBC, THRAP3, RIC8A, APP, NPM1, HMGA2, APEX1, TCP1, POLB, HNRNPU, TXN, PRPF19, GZMA, HNRNPK, SET, MDM2, WDR77, CDKN1A, SNRPD1, LIG1, SUMO1, PSMG1, SPHK2, EP300, ARIH2, NME1, SIRT1, KIF11, SRPK1, SRPK2, HUS1, RPSA, ESR1, MPG, MYH9, FEN1, HNRNPL, OGG1, PABPC1, HMGB2, XRCC5, TERF1, CAPNS1, RNF4, SUMO2, NUDT3, BASP1, RAD9A, NAE1, XPOT, TCF21, HOXC9, PRPS2, MUTYH, RAD1, ANP32A, TDG, ANPEP, TWF2, RPL14, TP53, YBX1, ELOC, CDK5, HNRNPUL1, RPL3, XRCC1, ACTN1, ASCL2, RPLP0, AICDA, TERF2IP, TERF2, RPL4, HDAC1, UBE2I, CSNK2A1, TRAF2, SPTBN1, MYO1C, LGALS1, PRDX6, NUCLEOLIN, HNRNPF
